Paper: PMC9422783
Gene lists read by software from the paper's tables and supplementary files (Rummagene). Names were converted to human gene symbols, whatever the organism studied; row order is not kept.

Column: jir.2021.0222.nxml--Cytokine
Caption: ligand 2 (CCL2), C-C motif chemokine ligand 3 (CCL3), and tumor necrosis factor (TNF) (**Table 1**)  Main Cytokines Involved in the Cytokine Storm in Severe COVID-19IL-1βIL-2IL-4IL-5IL-6IL-7IL-10IL-12IL-13IL-17GM-CSFCXCL10CCL2CCL3CCL11TNFVEGFTWEAKTSLPMMP-1MMP-3
Genes (17): IL10 IL5 CCL3 IL4 IL13 IL17A CXCL10 CCL11 VEGFA TNFSF12 IL7 IL6 CCL2 TNF MMP3 TSLP IL2
